Paper: PMC12827103 (part 4 of 5)
Gene lists read by software from the paper's tables and supplementary files (Rummagene). Names were converted to human gene symbols, whatever the organism studied; row order is not kept.

Column: Table_6.xlsx-Sheet1-node2
Genes (1297): VILL, ENO2, GPC3, ZMAT4, TAT, UGT8, GTF2A1L, FOS, MAD2L1, GREB1, SLA, LHX5, NTRK3, RBPJL, SOX2, TH, KIF27, REN, RBFOX3, RAB11FIP2, NPR2, S100A16, IL2RA, TIPARP, GAP43, PRLHR, BMP5, SDC3, NEUROD4, OTOA, TF, WIF1, DGUOK, MDGA1, GULP1, SOX7, GATA2, ZIC3, ACVR2B, MLANA, IFI30, SRD5A2, RANBP3L, MAP3K8, CLDN11, ADAMTS15, POU6F1, NTN4, GALNT6, PTGER4, CDH13, KLF5, SCN8A, SOST, ADGRL4, SCN4B, MGAM, PDE1A, OTX2, RYR2, LRRC4C, TBX4, GREM1, RORB, RAB3C, NMUR2, HHIP, RAB36, KCNIP1, TNFRSF18, GPRC5B, BCL2L11, CCR5, ITGAD, TRPM8, GCHFR, MYOF, RYR3, NRROS, SCN3A, PTX3, CYTH4, UPK1B, BCAN, SELP, HTR2B, SYPL1, CEL, CDHR1, LAMB3, MAPK12, FGF18, FCER1G, CRISPLD1, TNFRSF10B, PDCD1LG2, HAS2, VRTN, PAQR5, TOMM6, LHX6, CD44, EPS8L2, TGM2, MEP1A, SCN11A, CDH6, TRPC6, POU2F3, SLC25A48, PRLR, TTLL9, SH3D19, IQGAP3, ZNF521, PKP1, ZDHHC2, SERPINB1, CSTA, CD200R1, TRHDE, PPP1R9A, CXCR4, KCNG4, CLDN2, TIPE3, WDR72, CKS2, SLC1A2, NSG2, CDH19, GRHL3, VWF, GLDC, VIP, TPO, SLC5A6, KIF6, E2F1, RHO, RAB30, ZHX1, ANXA13, IL2RG, LRRC8A, C1QB, TINAG, ELF3, CDH22, KCNF1, LPO, PLD4, ESR1, EGF, COL9A1, GRID2, CARD9, MMP7, NTM, IGFN1, TLX1, ST6GALNAC3, PTAFR, SGMS2, NFASC, S100A12, SAP30L, CD180, MRC1, TNFSF15, NEXN, HTR6, SP5, GRIK3, UGT2A1, SLC7A14, LVRN, GAMT, FGL1, HOXA2, RNASE6, ERC2, TNC, RHOG, RIPK3, MYO5C, CHRDL2, KCNE3, CMYA5, CENPA, F2RL1, NADK, SDR42E2, SLC26A9, TRPM6, SYT4, CCL26, TMEM154, ATP2A3, TP63, SLC35F3, FGF13, COL4A3, CSF3R, CYP26A1, SLC18A3, HAPLN2, NFATC1, KIF26B, GFRA1, GZMA, SLC4A11, EXOC6, SCN9A, CFH, TENM3, SLC35F2, NIPAL4, TGM4, SGIP1, SLC13A1, SNX18, FGFRL1, PHEX, RAB40B, LY86, GLI2, FAIM2, GDA, PPIL1, IRAG2, SLC6A17, SELENBP1, VSX1, EGR3, TOX, PDE4B, GPR149, RASGRF2, BDNF, RASSF5, NR1H4, HACD4, OSTN, NPL, HOXA3, IRF1, DOC2B, FBN2, PLCD3, CAMK1G, MTCL3, IRX5, CD3E, RUNX2, DISC1, P2RY13, MELTF, NDUFC2, FABP5, PLCD1, MYO3A, BNC1, PTPRC, MGP, ZP4, MCM2, TMPRSS7, VSTM5, CD7, KCNN3, TMEM151B, BDKRB1, STK31, COL21A1, MYL1, TRAT1, LRRK1, KCNIP2, CCNO, SOX14, KL, TBX6, PDE3B, ITPR2, ZEB1, SHISA3, CHRNB4, LY6E, F8, SCG5, PRKN, PLTP, PLEK2, ALB, LAMA3, SULT6B1, LRRTM4, PCLO, MOCOS, ISLR2, CCL19, MFNG, LRRTM3, CENPO, GPR68, FGF8, SIX2, TENT5A, STAC, IL21R, AMPD1, GLI3, TRPV2, LRFN2, RFX6, FRMD3, LY75, MAOA, SUV39H1, MADCAM1, IL9R, MAST3, IL18R1, RSAD2, STMN2, HTR2A, FSTL3, IL1R1, RELN, PTGER3, ITGB3, TCEA3, LIX1, RAC2, HOXA5, HCLS1, LIPA, SLC6A14, XDH, IL1R2, TNIP3, KAT6B, FRMPD4, UNC13C, DNTT, GPR65, SPTBN5, XAF1, PABPC1L, RUNX1T1, JUN, SLC7A7, SEMA6C, PDE1C, NFIL3, EFHC2, BRINP1, P2RY10, PPP1R3A, VSX2, POSTN, NAALADL2, KCNG1, TMEM117, TWIST1, NPHS2, ZAP70, TCF7L1, PAPSS2, FRZB, MYRF, COL28A1, CX3CL1, SLC8A1, PPL, XIRP1, IRX2, PRSS35, LDB3, ADAMTSL5, PAX3, TXNIP, GREB1L, TRAF3IP3, SLC4A1, TNIP2, CSPG5, RRH, DPYS, COMP, PPARGC1A, GNG13, TUBA4A, FLRT2, ACKR5, RGS20, PNLDC1, SLC38A4, JAG1, TGFB1, CGNL1, HOXC6, PLEKHA5, RHOQ, TMC5, LIN28B, MYOCD, CHRD, CDH20, EPHA4, SNCG, SLC11A1, CDH7, SCN5A, THBS2, LARP6, LRG1, MYO18B, AGTR1, SSTR1, HSPB1, HOXA11, DCTD, GLI1, SLC24A4, CTNNA3, OLFM1, PDCD1, TPPP, HPSE2, SNX22, LRP1B, MT-ND6, CD48, FNBP1, OPTC, TAGLN, EML6, IFIH1, STX19, GPR183, PDLIM5, NCF2, SLC22A3, SH2D4A, SI, SOX9, STAB2, UBE2C, TDRD5, PIK3R1, SCN1A, CAVIN1, ZFP36L2, NMNAT3, GATA3, AQP5, NFATC2, IKBKE, TNFSF8, RGS19, ADAMTS5, RND1, CAPN3, HOXC8, KNDC1, PSTPIP2, MMP10, PALM2AKAP2, DUOX2, IKZF1, KCNQ5, MEF2C, GNAL, SORBS1, FCER2, GLT8D2, PPP2R2B, CCDC3, RBP5, PTPRT, PLPP4, RXFP2, KCNMB1, LMX1B, PODXL, SLC6A6, AKR1B10, KLHL34, NTSR1, MYO1F, TLR4, FHL1, BMPER, SPOCK1, SEMA5B, SUSD4, MSMB, DOCK8, SH2D6, PDK4, CRHR2, INHBB, VIPR2, CDC6, CRLF1, CARD11, RAD51AP2, ENTPD3, WEE1, IHH, PAPLN, TRPS1, GFAP, RGS1, IL15, TACR3, GDF7, TMEFF2, KLHL6, PIK3R6, DNAH7, IGSF1, CALML4, PLAAT1, SLC2A9, SALL3, TMEM132E, KAT2B, LRRIQ1, RSPO1, FEZF2, IL33R, EP400, MECOM, ROR2, THEMIS2, ITIH3, KCNT2, PLAC8, TNFSF11, SLC16A12, PDZRN4, VWA2, HS1BP3, GDF9, TINAGL1, ITGB6, NT5E, ITGA8, SLC30A10, UPK3A, NLRC5, SCT, RBP3, GRM4, LPXN, MYL3, DPT, ASB12, S100A14, PGR, SH3PXD2A, RBM20, MB, HSD17B2, PLCB4, MEX3D, HSPB7, FGG, GNAZ, DNASE2B, PCSK4, NUDT13, VCAM1, NPW, SOD3, PKHD1, CD83, MX1, RDH10, PLEKHA2, LRRTM1, JCHAIN, FAM117B, SIGLEC1, EEA1, PTPN21, PTCH2, TAGAP, MYCT1, SALL1, RAMP2, SYCP2L, TMEM14C, FSCN1, TMSB4X, OLFML1, RAB17, ZEB2, LAPTM5, PENK, NDNF, KMO, SERPIND1, COL6A6, SLC16A9, SIRT5, F3, CD79B, MGST3, HOPX, ADAMTS1, KCNH8, HCK, HMOX1, IKZF3, UNC5D, LRRC34, PSTPIP1, TGFBR2, NMUR1, CIITA, GABRA4, C1QC, SLC46A2, FGF7, MRTFB, CAV2, SNTN, PLSCR1, MEIS1, IL2RB, TSPAN1, HTR1B, IGSF6, HTR7, FGF12, TBX18, DLEC1, MAP2, PLCG2, HIGD2A, TTR, MYO7A, ALDH1A1, CACNA2D1, S100A4, TMC7, MYO1H, RP1L1, PHACTR3, GRIA1, NGF, IL1RAPL1, LYPD1, HGFAC, MTURN, RBMS1, RGS10, WFDC2, HRH2, GABRA1, FST, PROKR1, PTPRZ1, SYK, GK2, FGF4, GALNT3, DPYSL3, CACNG4, RGS5, VSNL1, PMEL, LGALS3, DNAH8, EOMES, SORCS3, PTGS2, CREG1, RTN4R, STAT6, TNFRSF6B, HBA1, GJB1, GRB14, LUZP2, EPC1, DCSTAMP, NFKBIE, ZFHX4, RLBP1, PCLAF, SLC39A12, GRPR, VEGFD, P2RY6, SIM1, NLGN1, GRM1, OPRK1, HTR1E, TBR1, ECSCR, TIMM13, PLVAP, FLRT3, GREM2, HELZ2, AK9, FHIP1A, PYROXD2, STMN3, DES, SYT10, GSTA3, TK1, CYTIP, CREB5, SOX8, MC3R, POU4F2, TUT4, LCP2, FOXG1, KMT2E, HOXB7, HOXB6, PDE6B, SRL, EBF1, CD80, LCAT, TLR5, SYT13, OSR1, MT-ND3, TECTA, CPED1, ROBO2, ASPNAT, PLEKHH1, PTPN22, VTN, HEBP2, NMRK2, GPA33, VNN1, CHAD, PYROXD1, DCN, TIMP2, MYH11, TFEC, LECT2, MITF, TFAP2B, PI15, LINGO2, FCGBP, ARSI, GDF5, FBP2, EDN1, DPP6, PAK6, LHX9, TNFRSF25, FGF10, ATP8B1, NRXN3, SIRPA, MYLK, SNAI2, TNNI3K, LAMA2, SLC6A15, SPO11, SLITRK6, GCG, CAV1, ARSJ, PMAIP1, CNTN1, CAMK1D, RGS7, ITGA2B, FOSB, COL2A1, GPR37L1, PLD5, GALR3, RGS18, TTC32, MEF2D, LBP, CD200, PCDH15, SH3BP2, KIF26A, EPSTI1, SLK, SST, PAK5, DTL, TARP, OTX1, CACNA2D3, PECAM1, RBM44, RASL10B, LMO3, STAB1, PID1, SOX5, GPR171, CAP2, RIMBP2, LCP1, PPP1R12A, THSD4, SLC13A5, SNTG1, MYH7B, PLEKHH2, MYL2, RASGRF1, PLAT, ACTG2, NFAM1, NELL2, PI16, SLIT2, ORC2, PREPL, GNLY, TAFA2, CTSS, SENP1, ADGRL2, TUFT1, C3AR1, ABCA9, PITX3, GPR153, VAV3, MATN2, KCNK3, EEF1A2, CYP1A1, TRPC7, SLC6A4, PTPN5, LDB2, HPGDS, ADAMTS20, QRFPR, MARCO, PRKCH, SLCO2B1, STAT4, SYNDIG1L, NKX2-5, PLLP, LTK, KBTBD3, SYNM, PROK2, SLC4A4, CDH4, THRB, GRXCR2, PLP1, TNS1, IRF5, PTPN6, IL4, SAMD9L, PLD1, LYG2, RGS16, TMEM132B, BLK, RNF157, GPR83, WDR86, HOXA13, MAF, PTF1A, HOXC5, GPR22, ASTN2, BCL2L14, SH3BP1, SOX18, CCDC60, TBX21, HHATL, USH1C, COL13A1, SLC5A8, VGLL3, PLCB2, CYBB, CSF2RB, TBPL2, PDE10A, MOG, BEST1, SOX6, GRAP2, SLC26A1, COL8A1, NACAD, SYNPO2L, TCF7, NRN1, CARD10, DBX2, SERPINB10, MYO9A, NPY5R, GNB5, SULF1, PLPP3, PRRX2, SLITRK4, TMEM182, SPTBN2, THY1, DLX3, KRT7, MCM3, PRG4, WWTR1, RAB44, TESPA1, SYNPO2, PRUNE2, PRDM6, NEUROD1, VSIG4, NTS, ADCY8, TACR1, ENPP3, CACNA1E, SAMD11, PTGFRN, ERBB3, STEAP3, F7, CSF2RA, MYO3B, HOXC9, RHAG, STK32A, PDE4DIP, MUSTN1, FCRL4, IGDCC4, KCNQ4, FOLR1, PRKAR2B, EVA1C, NEFM, CD40LG, GABRA3, ARPC1B, CLTRN, SUSD3, ZFP36L1, SH2D2A, PLA2R1, IL16, NEURL1, POF1B, SLC8A3, ANKRD29, CBFA2T2, TMEM140, RAX, KCNG2, HOXB5, EDNRA, FABP4, NKX6-3, MID1, NRCAM, SLC34A2, TMEM258, SPI1, CD36, ADAMTS12, MATN3, FHL2, OPRM1, ROR1, CDH18, MYBPHL, TUBA4B, NOXO1, XCL1, RSPO3, MEIS2, SKAP1, ZC2HC1A, RARRES1, MATK, GRP, IFIT5, TLR7, RHPN1, GADD45B, SLC2A6, GPR174, RIMS1, HOXB8, PARVG, ROCK1, CTSK, CYSLTR2, GZMK, HAND2, NMU, LY96, UTS2B, GPER1, CDKN2B, TEKT1, CHRNA3, IL1RAPL2, GALR1, TPH1, FGF11, RUNX1, NEUROG1, PLAU, CKS1B, CPB1, CACNA2D4, KCNMA1, EGR1, UBASH3A, MYO5B, MME, IL12RB2, TAL2, F2RL2, GNS, RGS6, RUNX3, SLC29A4, TAPBP, TSHR, ENTPD8, ABCB11, MAMDC2, APOH, EVI2A, PLPPR4, KCNK13, CPZ, RGS22, ARHGAP15, TOP2A, RAP1A, ETV4, TFPI2, IRX3, KCND2, USB1, TGFBI, LYVE1, LMOD3, WNT9A, MMP13, TNFAIP2, SELE, AQP9, OPRL1, KCNB1, SMAD7, PIEZO2, PALMD, DMTN, F5, PCK1, ITGB2, CD5, SBSPON, FGF1, SYNC, CYP3A4, TOPAZ1, PRDM14, HELT, MMP11, NFXL1, SLC43A3, MPZ, MYO1E, SASH3, TIMD4, JCAD, SOCS3, TNMD, CFAP74, HAS3, DOK2, ALDH1A3, DRC11, EPHA7, SORCS2, MMP1, RHOJ, HAVCR1, COTL1, ROBO4, SPTLC3, LMBR1L, NCF4, IGF2BP1, VWDE, SRPX, COL24A1, HYDIN, EYA4, S100A11, NRG1, KCNQ3, CITED2, CHRNA7, PDIA2, RICTOR, FSTL5, SH2D1A, INPP5D, C7, TNNT3, BTC, NINJ2, DCX, CXCL14, SLC9A9, ALDH1L2, SULT1C3, HPGD, IFI27L2, CD247, LRRC3B, FMN1, NR1D1, INSYN2B, SP4, TREM2, CNTN4, CD28, PTPN7, CCNA1, KIF21B, C1S, PPP2R2C, SYNDIG1, EYA1, EHHADH, CHGA, FANCE, DLL4, GAL, STS, P2RX7, CCR2, ZNRF2, FREM1, PRC1, ENPP6, FNIP2, CA13, MYH15, CAMK2B, TEX14, NHEJ1, RBFOX1, SLC38A1, FGF2, TIFA, FADS6, PGM5, LRRC52, PTK2B, SMOC2, MASP1, IL12B, DGKG, UBXN11, TBX5, KCNJ3, ADAMTS17, USH2A, MAK, KCTD8, NOBOX, P4HA3, MLLT6, PROCA1, IYD, FN1, RARB, KCNA3, PTTG2, RORA, PTH2R, MEOX2, ZPBP, NRXN1, HOXB3, HS3ST1, UTS2R, DYNLT2, TRPC4, IRX4, F2RL3, RASSF2, TCERG1L, LCK, FBLN2, CD74, TTC6, PROS1, PLEK, TDRD9, DOCK2, SYTL3, SLC26A4, LRRFIP1, IRF2, IL1RAP, PTGER2, NR4A2, LRP1, MYB, SATB2, CSF1R, SOX10, SERPINB5, LMO7, MAFB, SLC30A8, TNN, SPP1, C8B, TSFM, LRRN3, BRD3, SV2B, PPP1R36, GRIN3B, KLF6, GDF10, C1R, NPY1R, CPEB2, DLX2, BCO1, HIVEP3, PINLYP, TCF7L2, WNT11, THSD7A, TRPC5, TFAP2C, DNAI2, GPR20, C1QL2, ANXA1, FAS, MASP2, AKAP12, CTNND2, GRIN2A, TDRD15, SAMSN1, SLC43A2, TRIM58, CAMK2A, KRT80, PPP1R1C, PDLIM3, GABRE, CTSG, ZBTB32, TUBA1B, SYTL5, NKX6-2

Column: Table_7.xlsx-Sheet1-node1
Genes (393): CXCL14, GNG4, SLC25A34, ANK2, KCNJ5, SOX2, CHRNA1, LYPD2, CRMP1, NMS, TGM3, RAPGEFL1, ASCL1, CYB5R5, FEV, SHH, ADGRB2, SNCA, CHRM5, FSHB, COL13A1, AVPR1A, ENPP3, NTF3, NRCAM, DYNC1I1, KCNC4, ASIC4, DMRTB1, EPYC, ANKRD9, CACNA1S, GPNMB, CDKN2B, TMEM182, ROBO2, DRP2, PLIN1, KCNJ9, CAMP, TLR7, CDON, MAPK10, MMP11, PDE6B, ABCC2, ANGPT2, CLCN2, GSTA2, C1S, HS3ST3A1, IRF4, CP, NPAS2, NPY, S100A12, ACTC1, KIRREL3, GABRG1, GATA3, COLQ, WNT16, FNDC5, CCNG1, OCA2, CYP1A1, CGNL1, GRPR, CFC1, EDIL3, SELP, HDDC3, ITGB6, LHX6, MSTN, KIAA1210, ALPK3, BRINP2, ACP5, PAX6, GPR158, MLPH, COL26A1, MATN3, HABP2, OTOF, CASP9, EVPL, CNTNAP2, BDKRB2, CORIN, STC1, POSTN, BMP5, SPACA1, FAM237A, FGF19, SFRP4, ANGPTL4, GABRA3, NRBF2, BATF, HNF4A, CCR7, RIMS2, FYB1, SLC67A1, NKX3-2, POU4F2, SYP, CASZ1, PAX7, FBXO47, LYAR, KCNJ2, SPON1, HELT, SPO11, ANGPT1, CDH6, JPH2, KCNA10, MYOCD, CCDC3, GPR37L1, PNP, NRG4, CDH20, CHST9, KCNK18, ALDH8A1, COTL1, ARHGEF17, SLN, DNAH1, PCDH7, GPR39, SDK2, RGS16, GJB1, TIMM13, AQP1, DBX2, MPZ, GABRA1, HGFAC, FBLN1, CBX7, IGFBP2, MEGF11, MALL, DACH2, CFAP70, LRRC17, CLDN19, BBS10, BRAP, FBN3, ASIC2, CDH8, ADAMTS19, BPIFB3, STOM, RAB30, HOXA13, GRM2, PXDNL, GPM6A, COL28A1, BARHL2, POU1F1, SLC30A8, NPHP4, PARP8, CSTA, DSCC1, GFAP, ACAN, CLSTN2, DLG2, NRP2, EEF1A2, COL6A6, IL1R1, KHDRBS2, MBP, ELOVL2, FOXN4, B3GAT1, ADD2, ARTN, CA4, NKX2-2, FAM180A, DMRT1, MATN4, EIF5B, ADAMTSL3, CELSR2, RIMS4, HOXB13, ACSM5, MYCBP, SLC1A1, NFASC, AMHR2, LHX2, EPHA10, FNDC4, GJB2, BICD1, SLC13A3, GJD2, MMP13, CNDP1, APOA4, SCG3, KCNA4, LPCAT1, GPR22, CKB, UMOD, HPD, SIRPA, FST, IKZF3, F2RL2, ESYT3, ADAM22, CNTN2, PTGDS, BEGAIN, ARSD, ASPH, BRINP3, ZPBP, PDGFRA, RFX6, LRRC32, ENPEP, COL17A1, CACNB4, ASMT, BARHL1, EN2, CDH23, LPO, MAFB, MTUS2, KCNQ2, TSPAN33, DEFB4A, PLLP, KCNG2, CXCL12, FMOD, ARHGAP28, RYR2, FOXG1, OTX2, CKMT1B, MKX, LHX5, CHL1, CHST1, PLAAT1, RHO, PTPRR, ADCY3, CHRDL2, DOK6, F5, ITGBL1, NXNL1, DSCAML1, UNC79, CNGA1, CERS3, PTCRA, SNAI2, ERBB3, ANKRD33B, NPHS2, LINS1, DACT2, DLX2, FOXI3, BNC2, SYT6, KIF26B, CACNB3, CHST2, LIPC, CACNA2D3, HAPLN1, CRABP2, CCDC141, CASQ2, DNAH12, ASIC5, IL7R, ISM1, ALK, FGA, GAS1, ARHGAP39, FZD10, C1QTNF4, COLEC12, CACNA2D4, SYT2, HNF1B, GALR2, LAMB3, NDRG4, DUOX2, LEPR, DHH, ADGRD1, ATP10B, LOXHD1, ACKR5, FGF18, PRLHR, FHL5, CEP55, PTX3, GLRX, WNT7B, PIF1, IL21R, HHLA1, F13A1, ADCYAP1R1, SLC35F1, CACNA1E, HOXC8, PDE6H, AMER2, GAL3ST2, ACR, SLCO3A1, GRIK1, CACNG2, GAD1, LIN52, CDC42EP4, NEUROG1, MMP10, LEF1, CDHR3, GCGR, SMOC2, IFI27L2, WNT2B, CARNS1, FLRT3, SLC26A3, GBX2, IL6, ADORA2B, METTL27, NRXN3, FGF1, BHLHA15, DLX3, GFRA2, FIS1, CCKAR, LRRN4, MAN2C1, EDA2R, FAT2, ACKR4, CIP2A, SIX3, FLRT2, CPLX2, LRP8, FGFBP2, ABCC9, FOXE3, COMP, CLDN2, CASR, FOXF2, SIX6, GGT7, CNTFR, MMP9, DRD4, PIPOX, KCNAB1

Column: Table_7.xlsx-Sheet1-node2
Genes (387): MATN4, DLGAP1, TINAG, PAX7, CRMP1, PDGFRA, NPPA, IL21R, ZFPM2, FGF18, DNAH12, VEGFD, GPR63, CHRNA1, STKLD1, FOXN4, MAN2C1, LYPD2, SLC38A3, PLP1, ITGB6, SLC30A8, GSTA2, HABP2, CNTN2, LBX1, FAM180A, TLR7, LEPR, EPYC, COMP, EDIL3, SRL, SLC26A6, TCF24, GBX2, MMP11, ADAMTSL3, PTTG2, IL6, LIN52, CYTL1, TSPAN8, GRIK1, MKX, SPHKAP, TIMM13, DLG2, GRIA3, COLQ, GRM2, MMP23B, VSIG4, CACNG2, NOXA1, SIRPA, FLRT3, LSM6, RFX6, CACNA2D4, BRAT1, CSTA, MYOM3, IL7R, FOXE3, PKIB, SPATA4, GJB1, GNG4, ISM1, SLC16A12, PNP, DSCAML1, DLX2, CACNB3, CNDP1, LAMB3, CHST11, CXCL14, NFASC, CASQ2, MTUS2, SNCA, MAFB, C1QTNF4, TNFAIP6, ITGB7, CHODL, BDKRB2, FAT2, STOM, RELT, CMBL, SCG3, PXDNL, NEUROG1, DACH2, RIPK3, GRPR, COL28A1, TFDP2, SLCO1A2, SYT2, NMS, TMEM59L, SMTNL2, GPR39, CNTNAP2, ALDH8A1, PTPRR, TFPI2, SNAI2, FSHB, SSB, MLPH, SPTLC3, PLLP, SLC35F1, PIPOX, HPD, FOXG1, ZNF750, KCNC4, KHDRBS2, SLC26A3, GJD2, SFTPC, WFIKKN1, TRPC3, TPD52L1, OPTC, POU4F2, CYP26C1, LHX6, SLC10A4, HOXD8, GPR22, PLCH2, LINS1, SDK2, CYB5R5, SLC4A5, PARP8, CDHR3, ANKRD9, KCNJ2, ST8SIA2, MYMK, RAP1GAP, SMPD3, COL26A1, TVP23A, TNFSF13B, S100A12, POU1F1, DOK6, KCNJ5, PANX1, SERPINB10, TTR, PDE6B, IRF4, JPH2, RHO, KCNQ2, TMEM132C, SLC12A1, SPON1, GATA3, GABRG1, FMOD, HGFAC, SLC6A14, NRG4, DPYSL4, COL17A1, AOAH, SEMA3B, SYT15, CAMP, TIPE3, PDCD1LG2, NRXN3, FHL5, ZP3, SHH, HTR1A, RXRG, COL6A6, SNTB1, MPZ, ZFYVE28, GPR37L1, OTX2, SPINK7, NRP2, GLRX, TAFA2, EEF1A2, GGT7, EIF5B, GALNT17, SMOC2, CLDN2, F2RL2, RAB30, POU2AF1, POSTN, RGS4, GPR158, HELT, LPO, SOX14, SYP, NPAS2, RASGRF1, SLN, LRRN4, SYT12, SPON2, PTGDS, SLC37A1, TMEFF1, PDE6H, RYR2, PODXL, WDR27, RSPO1, LPAR3, SIX6, KCNK18, SWI5, LHX2, PTPRD, PAX6, UPP1, ERBB3, RIMS4, FLRT2, KCNA4, SLC1A1, HNF4A, FST, FGF1, DHH, PRG4, SLC67A1, SYT13, RAPGEFL1, CHST1, PSMB6, VIPR2, CKMT1B, CNGA1, PRLHR, KCNG2, STK32A, HDDC3, PLEKHG5, GABRA3, TTC32, SUSD2, FOXI3, VAMP2, MEAK7, FBLN1, SIX3, TUBA1B, RIMS2, PLTP, CACNA1S, LEF1, TRAPPC3L, SLC5A1, YJU2B, XDH, FGA, FYB2, PTX3, UNC79, NPHS2, CORIN, SOX2, ARSI, HNMT, CDH6, CXCL12, ASMT, TSHZ3, SLC9B2, SLC12A5, ZPBP, ENPP3, PDE1B, DLX3, ASIC5, GAS1, MMP13, RGS16, TTC36, CYP1A1, SYT6, PLBD1, NDP, TNMD, SLC13A3, ZPBP2, EDA2R, WNT2B, ONECUT3, CIP2A, LHX5, HAPLN1, CDKN2B, TAFA3, NKX2-2, WNT16, GAD1, NDRG4, MATN3, GSTO2, NXNL1, METTL27, GALR2, KCNAB1, CACNA2D3, VAX1, GJB2, NLRC3, MYOCD, GALNT5, CCR7, CHST2, OTOF, OSBPL8, S100A14, DBX2, PCDH7, WNT7B, PLOD2, MYCBP, MBP, WNT8A, NRCAM, XPNPEP2, NKX3-2, SPO11, GFRA2, NGB, ROBO2, KIRREL3, UMOD, DYNC1I1, CHRNA7, PTCRA, PEX11B, PROK2, LMO2, TBX18, MSTN, SLCO3A1, LIPC, VSX1, SCIN, CLCN2, CDH8, MMP10, CACNB4, NTF3, GJB5, PLAAT1, OTOP2, F5, KCNJ9, PLIN4, DEFB4A, SFRP4, AQP1, EVPL, FGF19, PIF1, LOXHD1, PLIN1, GFAP, RBBP8NL, MMP9, NPY

Column: Table_8.xlsx-Sheet1-node1
Genes (1627): GRID2IP, PEA15, FAXDC2, SLIT2, STXBP5, NSG1, SLC12A5, KCNT2, LPP, NPBWR2, LHX3, TF, HCN1, PTGDS, KLHL27, KLHL32, CPZ, ISLR2, GBP1, ROBO4, ITGA2B, MMAB, TEC, USH2A, BAIAP2L1, CPM, KCNMA1, IRAG2, SLC16A5, CNIH3, FKBP6, BST1, MED13L, SLC17A9, PNLDC1, CNTN5, GPT2, GRIP2, COL16A1, RGS7BP, SFRP4, ATP9B, TNIK, MYPN, POMC, KRT5, ARL2BP, ENTPD2, SLC15A1, AVPR1B, LYVE1, FZD2, INPP5J, COL1A2, FMN1, SFN, NOG, GPAM, OPN3, PRKG2, CREB5, ABCA12, BRINP1, PCDH15, GGA2, ENO4, GPC2, FBLN1, MAOB, STIL, RBPMS2, CLDN15, PLEKHF2, MUC13, NOS1, ANGPTL5, ERBB2, IGDCC3, GLB1L, COL4A3, NCAPG2, PACRG, FBXO43, KCNQ1, GLUL, COL5A1, CUBN, CD80, AOC3, ANGPT2, RBM38, GMPPB, ACTA2, SUSD2, LNPEP, LRP1, ENPP1, IMPG1, ELOVL3, ACTBL2, MMP13, SALL4, POF1B, TECTA, KCNG1, GRHPR, FGFRL1, TNFRSF10B, CTHRC1, BMP3, DDX4, CERS6, ABCB5, KRT40, SNX1, KCNQ3, HENMT1, ABCA4, GAD1, GCM2, SGK3, DNMT1, DAPP1, ADAMTS9, GLI3, UST, SRPX, MMRN2, AKAP19, MYCT1, PLCXD2, TOPAZ1, THBS2, DUSP22, IER5L, ADGRA2, SLC27A3, HABP2, FHDC1, CBLN3, RTKN, AK5, AGR2, BCL11A, ABHD3, MYT1, QRFPR, FAH, SOX5, RUNX1, GSTA4, BMP5, CTSB, DTHD1, TENM1, BSX, OBSL1, HS3ST3A1, TRPA1, NBEA, TAPBP, CNOT4, SVOP, GRP, CCN3, SRGAP3, ASPNAT, CTSK, DGKH, RYK, CRHR1, HOXA5, PODN, DOK5, ANKDD1A, ANK3, S100A11, DCLK1, ANKFY1, GPD1L, PPM1H, TAC1, SLC24A3, ASZ1, FLRT2, HOXC6, SEMA6A, SGK2, NR4A2, IRF4, CTNNA3, HIF1AN, MYL4, HEPHL1, MATN3, CA4, STK35, PHYH, GPR27, BCAT1, GSC, NUP98, COL11A1, DMRT1, SHISA4, FMNL2, ACSBG2, SNX5, ALB, BNC2, PROX2, TEKT1, MCOLN2, SOX9, KCNC2, MOXD1, FGF16, LAMP3, GATA3, FSTL5, HTR1D, MCTP1, KCNE4, TOX3, MSANTD3, TOP1, CDH9, ADGRV1, SUSD4, KIFC3, FGL2, LASP1, DMRTA2, CRIM1, HHIPL1, LMTK1, CCL19, DTNA, CNGB1, SLC10A2, HTR2A, DGKQ, PDE4B, IL17RD, GGNBP2, CERS1, PLA2G4F, TICRR, MLNR, INHBC, MYBPHL, AKAP5, MYH7B, CA9, FST, ADAMTS6, COL20A1, HOXB3, CHRD, ACOT9, DNAH12, CCDC77, GNAZ, ASB16, CAVIN3, PSIP1, ADGRL3, ADAMTS2, ADGRD1, IL9, FANCB, PRR5, DNMT3B, CD2, MMP10, ITGAD, PTHLH, TBX18, COL25A1, MYL9, CFAP52, SGPL1, GALR3, LZTS1, LVRN, FKBP10, C1QTNF5, CNN2, CRP, DNAAF6, TNFSF11, DYSF, PRRX2, GABRA4, SMAD7, EMILIN1, NID1, FUT6, SLC13A5, KCNK12, ITGA2, MAK, DNAH1, PTGS1, LGSN, GNA13, KIF26A, CARD8, ANGPT4, NIPAL1, ENPP3, MSRB3, PLS1, TGFB3, ERBB4, DHRS3, SH3YL1, KRT23, TDRD5, PIK3AP1, APCDD1L, GRIA3, DIAPH3, SH3GLB2, SIX2, FGF9, CYP3A4, CEP85, SST, PDE4DIP, MTUS1, NPTX2, SLC35G1, ADGRD2, ELN, HTR2B, EPCAM, CSRP1, AGTPBP1, AEBP2, IRX2, COL8A2, ITGB6, PCDH19, ELOVL4, TRIM2, AK9, LRRTM3, PLEKHA7, MYO1F, SOX14, HPSE, VDR, RETREG1, DNAJC5, FNDC1, LIN28B, CLGN, SLA2, FAT2, CCDC83, TRIM58, OPTC, TSHZ3, CARD10, KLF6, ICOS, DUSP8, TFAP2C, ATPSCKMT, GLIPR2, ACP5, MAP7, DNTT, BATF, NECTIN3, OPRM1, P2RX2, DYM, SH2D6, RBP5, BASP1, MKX, ANPEP, AK4, CKAP4, NHSL2, PRELP, OTUD7A, ARSL, LHX4, DNASE2B, GJC2, PIWIL1, CHRNA1, HSD17B3, LIPC, CBLN2, SLC25A40, GALNTL6, EFHC2, MICAL1, CDHR1, NCAM2, SCRN1, ADAMTSL1, CRYM, FNDC10, ASB13, C1QA, GP1BB, HIPK2, FHAD1, RBP3, CIMIP1, ACAP2, HS3ST1, AFAP1, EVI2A, ARRDC1, S100A16, GABRA5, NMI, NPC1, NPTXR, LITAF, LY75, CNMD, HAUS1, AFAP1L1, IRF9, KIF5A, B3GNT7, DNM1, COL3A1, CACNG7, PICALM, STK17A, CCNI2, NDUFB2, ENO2, CMTM7, ARL11, CD14, IPMK, LAMB2, EBF2, TCF7L2, TNFRSF6B, CREB3L3, MAN2A2, TDRD12, CENPM, KIAA1755, CFAP161, MTMR9, CITED2, SLC28A2, DPYS, SLC26A1, CASP6, GPC1, SYT2, ILDR1, CIT, LRRC1, AKTIP, CAMK2D, F13A1, NEXN, PLXNA2, MYC, UMOD, CROCC, MYOF, CA7, ANKHD1, KRT17, DAB2, GDF3, SV2A, E2F7, SKP2, ESYT3, KCNC4, LRP3, PRICKLE2, RAI14, FASN, ARMC3, RIPOR2, CD24, LRRC32, CD40, CHRM5, MAFA, RANBP3L, NLRC3, MMP9, SLC4A8, SMAD6, AGBL1, USH1C, KCNA6, MYL6, LOXL1, S100A10, DLK1, STAT6, CLDN2, SLC9A1, RLBP1, RPL38, CXCR4, AP2A2, EEF1A2, ATG16L1, ARSD, LRP12, RPS29, MKNK1, SATB2, IRF6, MPDZ, ABCB1, OGDHL, ROR1, PEX5L, PRKCZ, SOX10, C2CD4A, GMNN, GLI2, NHLH1, SFTPA1, CCK, RNF144B, CCL26, RPS24, CD79B, CAMKV, AASS, GABRG3, LMOD1, CALHM2, NARF, ARMC2, SNTA1, GMFB, PLCL2, ATP10B, IL13RA2, RPL26L1, NFIC, TENT5C, ATP8A2, NELL2, LDB3, TVP23A, NEIL3, GRIN2C, CD36, FSHB, C14orf39, RNF128, DCHS1, AQP3, HAPLN3, CDHR2, CDH12, IGFBP7, P3H1, GRHL1, CSRNP1, EPS15L1, AADAC, FGF8, PLEKHO1, ADAMTS19, DENND2B, ODAD2, ATP2B4, GLIS3, ARK2C, CLTC, EFNA2, ADAM33, ACVRL1, RXFP2, CHRDL1, PDGFD, CNTN6, HDAC4, ENTREP1, PLA2G10, TBX20, CDC25A, CWH43, GNS, ITPRIPL2, GCK, FHOD3, SNAP47, BAIAP2L2, ROR2, EGFLAM, DES, ACACB, NRN1, EDA, CACNA1C, CHST8, PRELID3A, C2CD2, ENPP7, FNDC4, KIF23, CALML3, RPL37, OSMR, RPL29, STK31, MBNL1, C12orf75, VEGFA, CCBE1, CDKN2C, ADAMTSL2, HOXB5, ALPL, STK25, AGXT, RPS15, GDNF, MBP, MYLK, RNF169, TNKS, CSPG5, MCM10, SLC38A1, CEL, SEMA3B, CABLES1, MOGS, CCL4, HTRA3, INHA, CELSR2, KRT10, PAX3, LGALSL, B3GNT5, APOA1, TP73, SKI, EPHB3, CFD, INA, MYO3B, DNAH5, PAPOLG, EED, LGI2, VAMP7, GRIA1, CADPS2, AGT, ARAP3, HUS1, PDLIM7, MYOCD, ACTA1, F2RL2, AREG, A2ML1, ORC2, NTN3, RAD51, ULK1, GPR153, RPL27A, MEF2C, MEX3B, GDF9, ASIC1, IGF2BP1, ESCO2, IGF2BP3, TTK, KCNIP2, ARRDC4, RPL35A, PI16, PDZRN4, ARTN, TNNI1, IGSF5, FAM171A2, HOXA3, KCNIP4, EPHB1, CALCA, FGF12, ADCY6, FXYD6, SGPP2, TRH, TH, AZIN2, ACTG2, MAFG, ABLIM3, ELFN1, CHST14, CD83, CRIP1, POU3F1, MMP28, COL6A2, RPS27, MGAT5B, FAM181A, KRT13, KSR2, NTRK2, POLR3A, MST1R, CMKLR2, C5, LRRC10, COL4A1, MIMS2, GAK, C4A, MDFI, EDN2, ENG, SMYD1, COL8A1, LOXL4, RFX6, GYG2, PELI3, HOXB9, CFAP221, CACHD1, QSOX1, CCR5, LEUTX, MSMB, ST6GALNAC6, PEAK1, FADS6, MOS, MED26, TIGAR, TNFRSF25, DYNC1I1, IQGAP2, AMH, PDE8B, CBX6, ACKR4, DDC, NOL4, AQP1, SLC1A2, CFTR, KIRREL1, BIRC7, KCNK4, SLC5A1, KYNU, OLFML3, APBA1, COL4A2, IKBKE, CTSC, RPS28, DLGAP2, NR2F1, TNFRSF4, IL4, HIVEP3, CLIC2, CIDEA, SERPINH1, DNAI1, EXD1, CYP19A1, ATOH7, MYRIP, TNFRSF11A, BCL10, KLHL41, CHST3, MFAP2, BCO1, ITPKA, NR2F2, GUCA2B, TENM3, CERT1, PAPSS2, COL4A6, SVOPL, PDXK, HSPB1, LRMDA, SNX16, PABPN1L, RSPH3, COL17A1, RPL22, SFRP5, HR, LINGO2, KCTD14, RYR2, PCDH9, FOXO1, DRP2, PON1, MEIOC, IRS1, FREM2, CENPO, DENND2A, NEK6, MNX1, GABRP, COL12A1, MASTL, CCNE1, KCTD7, CCDC80, BPGM, PCDH7, KCNF1, RBM47, CHN2, ASCL2, EIF4ENIF1, SEMA3F, NUFIP1, ARPC1B, NTSR1, RGS19, SEMA3A, RGMB, CKB, SERPINB10, ARSA, CHD4, RNF207, CDR2, DDR2, CAVIN1, DAZL, FNDC3B, SGMS2, PMEPA1, LY86, ASIC4, KCNH2, RAB27A, PTGS2, H2BK1, CBL, PRDM5, PLBD2, RAMP2, STON2, NBEAL2, HTR2C, IRX1, ADAMTS5, GCG, PDZRN3, MEIG1, RIOK3, PIEZO2, NHSL1, SIM1, MAPKAPK3, MMP11, FGR, EML5, SLC66A1, BCO2, TNFAIP2, MED8, ARSJ, PLK3, LCMT1, FZD1, RASSF1, ACOT12, TAPBPL, DNAH8, ARHGAP29, FBN2, HECW1, COBL, RNF152, MAMDC2, NR4A1, NEUROD1, EMID1, TPRN, ADAM12, CD99L2, FHOD1, FGF20, ANGPTL7, CNKSR2, GALNT16, BEAN1, PHACTR1, NUDT4, CRABP1, ECE1, FZD10, KCNV1, IL31RA, SOX4, GRPEL2, SASH3, EVA1C, PCSK6, PRRX1, MYO5C, FGB, LHX1, COL6A1, HHIPL2, FN1, LHX6, BANK1, NOBOX, SCN5A, SERPINC1, COLGALT2, KCNU1, COL5A2, MOCS3, GABRA2, LHX8, LAMC3, KCNMB1, GDF7, PUM3, AK7, NAA50, HSD3B1, KYAT3, ERC2, GNAQ, CRHBP, PLCD1, NEDD4L, COL1A1, FBLIM1, HOXC10, LPIN1, RPH3AL, MSI2, CH25H, ADRA2C, ECT2, CALU, EPDR1, LENG8, GABRD, MSX2, SLC6A5, MC3R, GAS2, SGO1, CASS4, BMPR1B, MYCBPAP, CDS1, RALB, GABBR2, RGMA, POMT2, CCDC60, CORIN, DPT, FGF18, LSAMP, ARHGAP11B, CSGALNACT1, GTF2A1L, NMS, MGAT4B, DYNC1LI1, ADAD1, NKX3-2, ID2, IGFBP2, AURKA, KCNK1, GREB1L, FKBP14, SELENOM, BCL6, GLDN, KRT18, CHST7, SPTLC3, IL11, RIN3, ZNF362, ATP10D, PIK3C2B, PPEF1, LTBP2, MAL, SLC26A7, ADGB, AIPL1, SRXN1, PTBP2, SPARC, ANKS4B, SLC4A1, CERKL, NRROS, TMEM150C, LOXL3, CNP, ALG13, IRF2BP2, SEMA3D, FIGLA, CDK6, BNC1, CPEB1, CMTM4, CRTAC1, CACNA2D3, NADK2, CLDN1, NFXL1, RAB11B, OSTN, MFAP5, PCBP4, KLHL9, GLI1, IFI30, GPER1, ITGB5, EZR, HPSE2, HMX3, ARHGAP44, DIPK2A, FRMPD4, COL9A3, HGFAC, TRADD, MAST4, B3GNT4, DPYSL4, IDO2, HTRA1, RAB39A, ABI3, PLP1, C1QTNF3, EVA1B, PROCR, SYT17, FBN1, CILP2, AFDN, SLC25A42, MGLL, ABCC5, DUSP4, SYT9, GRM1, HOMER2, PIK3R1, ANKRD27, DLGAP1, PDZD2, ANGPTL4, IRF2, LRIG1, RAB21, ASPA, INPP1, FLVCR2, GDPD2, SYNDIG1, ME1, TSHZ1, CDK20, PLBD1, SCN11A, KIF26B, ITGA11, KANK3, FLNA, MBD3, GJB5, MTHFD2, SPRY3, PLA2G15, GPR149, CAPN8, FRRS1, NKX2-1, NLK, WNT16, AMDHD1, HSPG2, CRMP1, TENT5A, RPS17, ICOSLG, FHIP1A, GPR139, ISLR, PLA2G4B, DHX58, CHAC2, TFPI2, DHRS11, GPR137C, CPAP, ENGASE, BHLHE41, GRIN3B, GJB6, UAP1L1, IL9R, CRNN, ASS1, PIK3R3, CD38, DNAJC6, STXBP3, GYS2, BTG4, LONRF1, PYROXD2, NPY1R, CNGA1, FBXL16, GHDC, ACTN1, MET, RSPO1, EMB, TSPAN10, PLCD3, FGG, NDRG4, GALNT15, RIMS4, HPDL, MOGAT1, LPXN, STAMBPL1, CHRNA7, TLE4, SNPH, AMMECR1L, MYH11, CEMIP, PRSS23, GGT5, HMOX2, CCNB1, RPS25, SGK1, MAGI1, NEFM, C6orf132, DAB2IP, EOMES, GRIK2, EGR2, MPZL3, GPC3, ELAVL2, BICRAL, HOXB4, CDC20B, FJX1, ISL1, FNDC7, SCD, GAP43, GNRH1, MYOD1, LCAT, TDRD9, LEPR, ADAMTS10, SOCS3, ESR1, HAP1, MTCL1, P2RY1, EPHA7, ESRP1, RPL34, CDH11, HPGDS, CDH13, RPS21, CACNA2D2, CDCA7, PABPC1L, DCN, GSDME, BTBD10, PGM5, TMEM150B, BMPER, AKR1D1, B3GNT2, HOXB6, PTPRQ, AP1S3, CRYGN, SYT7, HELZ, PTH2R, LDLR, MGAT2, PAX6, KRT14, COL9A1, FAM20C, CAMK2B, NDFIP2, LOXL2, HK3, FEZF2, SMARCC2, KRT8, RNF8, PLAC9, CLEC17A, KCNE3, BMP15, GRIN2B, ASNSD1, FOXG1, SCN9A, PPP1R36, SLC38A3, GATM, ATP8B3, KRT80, CDK3, COL21A1, SYNC, LRRC49, GALNT17, CBR3, KIF24, BBS10, KRT7, GUCA1B, FMOD, ADAM11, PLEK, ESPNL, UBA52, DDIT4, FNDC5, CLDN18, RSPO4, C1QTNF4, DRD3, CREB3L2, CHL1, CDO1, HRG, P4HA3, DEGS2, JADE1, LRATD1, MLANA, CD248, UBE2J2, ADAMTS15, EDEM2, CAMK2N2, NEU2, KBTBD12, PIF1, PLIN3, MSX1, ASTN1, EYA1, PKD2L1, BTG1, FN3K, KCNAB1, LAMA5, AHDC1, CHST4, OIT3, CFC1, GCNT3, FAP, TBCD, CHST15, SYT1, GABRB3, FBN3, CLSTN3, FOXO3, MAP3K6, HIVEP2, RAMP1, PLVAP, SSTR1, IGSF9B, GNG13, HPCAL1, PLD1, NR1H4, GRIA4, MYRF, ABHD8, DGAT2, CYBA, CCDC14, EXO1, DUSP5, AAK1, PROKR1, AGPAT4, CNTNAP1, PCSK2, CTSS, OTX2, ARSI, RAB35, LGI3, FGA, GALNT14, CORO2B, GTSE1, PTK7, GABRE, DHH, SETBP1, DHRS12, SMOC1, LANCL2, DNAI2, SGCD, ANXA1, RASSF6, REXO1, CBFA2T3, LHX2, C21orf58, PDLIM5, MIER3, PTPN13, KBTBD8, SIGLEC1, KCNK17, SORCS2, AQP5, PALM2AKAP2, PAX9, RPE65, F8, FABP3, SLC46A2, EHF, BRDT, JPH2, PLA2G12A, C1QTNF12, CD34, SLC1A6, NCAM1, NMNAT3, KANK1, RBM20, NKX2-5, HOXA11, GRN, DNER, GPX7, OSBPL3, KCNS3, CDYL2, ABAT, NAA30, TMT1A, SHCBP1, ACTR5, NTN1, DOCK4, OPRL1, RUNX2, ARHGEF18, DSCAM, ANAPC1, SPON1, TBC1D14, AKAP1, FA2H, NRIP3, IGFBP4, P2RY6, CDK8, FBLN2, SMOX, CFI, CCNF, STK39, GLRX, SULT1C3, EIF4E1B, MRAP2, DBN1, IGDCC4, PCSK4, SLC16A4, STAT1, SDC1, CLTCL1, ATOH8, KIAA1210, DNASE1L3, SLC30A7, KCNJ4, BRCA1, NRAS, CENPI, WNT10A, GJB2, GCNT1, EHD2, GRK7, ADAMTS4, FOXE3, RAPGEF3, WNT5B, CAV1, CHGA, SHANK2, NOS1AP, MYT1L, ELAVL3, ARFGEF3, SH3TC1, CALD1, DEPTOR, SPTLC2, MIOX, OLFML1, CTIF, ADAMTSL5, ANO8, RND2, SNX10, ARL6IP5, ARMC9, SPAG1, MAN2A1, CRYBB3, KCNA10, TIMP2, ACSL4, RAD51B, COL6A3, CMTM8, PTGER2, IGFBP5, ASB9, AGMAT, ACSL3, FEV, HAS3, TRAF3, CARHSP1, MAL2, GPR183, FOXF1, FBXO15, NMU, BGLAP, KCNH1, INO80D, GADD45B, G6PC1, DNAJC27, SHC4, GIP, SLC8A1, KCNK2, TMOD2, CNDP2, CTSA, GRIA2, GPR37, NME4, CHAD, SELENOO, CMIP, BDP1, RFNG, CD8B2, CYP26B1, NLGN3, PARP3, AMN, KCNJ12, CDH17, GNAO1, F5, CALML4, DRD4, RALGPS1, EFCAB5, ARHGEF37, CDKN1A, FBLN5, ITGA7, IFT88, GBP7, FOXI1, IL2RG, DMRTB1, CYP17A1, PODXL2, PRKCH, MUC1, ALDH3B2, IRX4, ABCA13, ADAMTS1, ESPN, SERTAD2, SLC22A3, FLRT3, NGEF, OR52L1, NCOA4, PGM2L1, TAGLN, TBC1D10A, SLC15A2, CSF3R, SOD3, CYP11A1, ORC1, CDKN3, SLC2A10, NOCT, HOXC9, CARTPT, HLA-DMA, GLRA2, WIF1, ACAP1, LAMC1, KLHL20, ALS2, FKBP9, SERGEF, NOS3, NPM3, CRISPLD2, GDA, GAS1, JPH3, CARMIL2, RLN3, LMOD3, SLC12A8, EXOC3L1, GOLGA3, PPARGC1A, CUX1, SLC4A2, CLTRN, LGR5, NPW, SYT10, CCNO, SLC16A6, MFSD2B, LGALS8, PNP, FOXP1, BCL2L13, POU2F3, RAB32, MST1, INHBB, IFNW1, TRPC5, NRP2, CRYBA1, RBL2, SNX30, FGF13, TRAF5, HIC1, STK4, COX6C, PRPH, HOXC8, SORL1, MYL2, TGFB1, MB, TAFA2
